Source: Rummagene, which extracts columns of genes from supplementary tables. Genes are given as human symbols even where the study used another organism, and not in the table's order.

Genes (10): ST8SIA5 CSNK1D UBE2R2 UBAP2 ATP8B2 ATP2B2 GOLPH3 RFTN2 DTNB MMRN1
Column: main.nxml-Table_9-Nearest_gene_distance

Paper: PMC12757490
